Gene lists read by software from the paper's tables and supplementary files (Rummagene). Names were converted to human gene symbols, whatever the organism studied; row order is not kept.

Genes (5): CAPS, CD79B, MICB, PRKCG, AGER
Column: Table2.xlsx-Sheet1-exposure; Table3.xlsx-Sheet1-expourse

Paper: PMC12894356
